Paper: PMC7775467
Gene lists read by software from the paper's tables and supplementary files (Rummagene). Names were converted to human gene symbols, whatever the organism studied; row order is not kept.

Column: 41598_2020_79804_MOESM3_ESM.xlsx-filtered_dataset-Unnamed_0
Caption: Supplementary Data R1
Genes (710): NES STARD10 TBCC MSH5 NTMT1 RIPOR3 SERPINB12 ASAH2 H2BC9 NAA50 GGCT HBD TUBB1 PRMT6 MYO6 AP2B1 ANP32A PSMD4 DCXR PPP1R2B ADRM1 RAD9A EML5 SERF1B TC2N CCNH BECN1 SIN3B NLRP2 RNASEH2A DYNC1I2 PPP1R14B DDB2 PSMC2 CARD16 GAPVD1 DDX19B SHPK CBS NT5C2 PDZD11 NICOL1 HNRNPA0 TNIK HIF1AN GFUS LDHAL6A LAGE3 ALDOB GLO1 WDR89 TSTD1 BRDT ZBTB14 TAF1A LRRD1 PFKP LONP1 LZIC BEND6 DOCK2 ISOC1 IARS2 GZMM STAT3 CARMIL1 SMARCA2 POLB PPM1H PRTFDC1 DMBT1 PTBP3 PBDC1 TWF2 ARHGEF16 CDK4 ATP13A1 H2BC13 TERT TES ETFA NLRC3 S100A9 SNRPF SHROOM3 NRBP1 EIF2S3B PLVAP ANXA7 CHD4 EIF2B2 PSMD11 CMPK2 CD44 ATR FYN ERP44 PSME3 CLIC3 SERPINC1 COL1A1 PATJ LYPLA2 TAGLN2 H2AX PTPN12 PAICS PYGM HMGCS2 NAA10 GCLM CNKSR3 CHAF1B DST ZMYM1 DBI ARPIN-AP3S2 ASRGL1 ASB16 PTPN3 EIF3M PACSIN2 RPS3A MCM4 USP2 KPNA6 MTOR CYP3A43 LCK SCFD1 SFPQ PSMG3 PRKAG1 S100A7 ANXA5 EPS8L1 SARNP INTS14 TTC1 PGM1 SNX27 METTL1 USH1C CPNE3 DPP3 SUGCT PPP1R11 BID AKR1B1 VBP1 DNAH14 FUS WDR72 CCDC154 ALDOC OPTN AHNAK2 OXNAD1 UTP25 RBM25 H2BC1 PRPSAP2 CAB39 PEBP1 ALDH9A1 RUVBL2 DGLUCY PGAP1 ISYNA1 ABCD1 YAP1 AZGP1 SBK2 DDX19A TUBB2B CFAP298 CPOX H2BC11 PSMA3 EIF3L SND1 IRAK4 RTCB ANP32E RAB5C ADH5 EPG5 ANKMY2 NNMT SH3GL1 AACS LMO7 XPO7 PDCD6IP RANBP2 WDR7 TPT1 ZKSCAN5 TTC9C BCL2L2 PABPC1L MUC5B MYH15 USP25 FBXL13 H3-4 EIF2S3 ARL6IP1 YTHDF2 ME1 CARHSP1 NMT1 UBFD1 ESRP2 IL18R1 GSR CNN3 PARK7 DYNC1LI2 ACIN1 TYMS GAR1 SNRPD2 H2AC21 NINL TNFAIP8 OXR1 LSM12 GUCA1C CCDC33 KIF6 SCIN H2BC3 MAGI1 CDC5L CHORDC1 UBXN7 PUF60 DSC1 FAM25A BIN1 IGBP1 EIF3J P4HB LSM4 SUPT16H H3-7 KCNH5 PPAT RBX1 SPTAN1 CHMP4B ASAH2B HNRNPLL MYBPC3 RAD23A GMPPB SRC DHPS YES1 NEDD4 SH3BGRL3 TRIP11 NIN SNX4 CSPP1 GSTT1 SPTBN5 HTR6 NARS1 PTPN7 PRPS1L1 PAPSS2 EIF3D UBE2Z H2BC17 GGPS1 TSR1 TRIP10 MCMBP RABL6 RAP1B PCK2 KATNAL2 ZNF419 UFD1 OLFM3 H3-3B CETN3 LIPT2 NAA16 FANCG PTPN11 SPR RBM3 ARL4D GET4 DLGAP4 USP39 PHF20L1 PRPF39 SGTA CRKL TARS1 EIF2B1 CEP290 CASP3 ARFIP1 H2BC15 OTUD6B KIF13B FNTA TRIM48 PPP6R3 KBTBD3 KMT2E PPP4C TUBB8 STK38L SRP9 RBMXL1 FERMT1 TPR RHOF PHLPP1 KRT33A DYNLRB1 GEMIN4 USP43 CAPNS2 VAT1 SCAF11 PPID ANLN KIF11 SMC1A STMN2 WDR13 UBE2I CYCS H2BC5 H2BC12 ALDH1A1 NAA25 ASS1 MAP4K4 MDH1B DNAJC7 LRP1B CWF19L1 UTP3 MYH14 RAPGEF4 PCBP4 DCUN1D1 PPP6R2 PGD LRRC47 KPRP ARHGDIB PABPC5 BAZ2B GTF2F2 BHLHE22 CCDC18 RAB5A COL2A1 PPP2R5E INTS13 SNX2 PSMG4 PSMD9 REPIN1 TLX2 C20orf202 ANXA1 PPP1R2 RRP36 RAC2 ARFGAP1 LAMC3 DDTL UBA6 CEP164 PXN GPHN OLA1 CMTR2 ACTR2 EPB41L3 NONO BIRC6 HBA1 FGD4 PFKL CHMP7 CORO6 SEC31B PGK2 CROCC FERMT2 UBE4B TUBB6 FKBP9 LZTFL1 APPL2 TXNDC17 CKMT1A HEATR3 TUBB3 BOLA2B ABCB6 NIBAN1 SERBP1 SUPT5H IPO13 GPCPD1 FMR1 NUDCD1 FHDC1 LSM5 DYNLRB2 AKT2 IREB2 GALNS PHKB PPP3CB CEP104 DCTN3 ACTR1A RBMX HSF1 CTPS2 TBL1X PSMC1 USP10 NME7 DNPH1 UPF2 LANCL2 HUWE1 PUM3 TMEM131 RELA RAB3GAP2 GLMN GIGYF2 PIN1 H3C15 MINK1 STK26 ARHGAP21 CSTF1 HBB PAPSS1 PKLR CCDC57 TJP2 ALKBH4 MCF2L RPL29 SIRT7 COASY TRIP12 GSTP1 ATG2A VCL CTSD RARS1 COL1A2 INPP4B OPLAH PRMT8 SH3GL2 PSIP1 EIF4E1B ARF6 GRAMD2B RAB5B HDDC2 PDE12 ZCCHC10 RASA1 RAC3 SERF1A NUDCD3 UBXN1 PGGT1B MDN1 PBLD PPM1B SNX1 PYCARD HNRNPUL2 TMC1 SMURF2 SERF2 AP3D1 TBC1D15 TIPRL H3-3A RPL23A DDX46 MEAK7 KLHL40 SSRP1 APBA1 UGCG ANXA8 ZC3H11A H2BC12L ALDH2 CATSPERG CAND1 G3BP2 PDXP RPUSD3 SLC35F3 SYPL1 KARS1 HNMT PRSS3 DCPH1 DDT TTLL12 HARS2 HAUS8 UNC13D PIWIL2 TBCE SPTBN1 NUBP2 PARN BCCIP H2BC18 HERC4 RGS10 CDSN H3C1 ALDH6A1 RAB6C SHMT1 SAR1B EYA3 SNX5 LYST ASPH IVL H2AC1 USP28 CACYBP PMM2 DUSP23 GALT UBE2V1 PABPC4 TNIP3 HAL FNBP1L MAP3K21 GMPS CHD5 LIN7B FH IQCB1 TRPC4 TP53RK PTBP2 SMYD5 EPS8L2 FASN TEX9 TUBA8 ABR PCLO ATP6V1H NCOA7 AKR1B10 MAPK3 AFDN LASP1 C11orf58 TUBB4A SPECC1L MIPEP RHOB CDH1 STMN4 THOC1 GTPBP3 H2BC26 FRYL MSTO1 TPP2 ILKAP PFN2 PRDX1 RRM1 STK3 UNC45A GOLGA3 RHOT1 HSPB1 DCTN2 SERPINB2 DUSP3 KCNH1 CASP1 CRYL1 CS CATSPERT ALDH3A2 RAP1A INPP5B KRT23 PSMD2 CYTH2 SAAL1 OGA H2AZ1 CNN1 H2BC21 ANXA8L1 TOLLIP PAIP1 TUBB2A TRPC5 PANK4 BCAM CKMT1B SHMT2 MYO18A FILIP1 H2BC14 STAT6 LLGL2 SYAP1 MAP9 ERICH3 TACC2 MTA2 TGM2 EXOSC9 H3-5 VSIG8 RNH1 WDR4 FCHSD2 MTIF2 H2AZ2 EIF2S1 SLC43A3 PPP4R1 NUMA1 PSD3 ASL ADAMTS14 CTNNA2 STK25 TBL1Y LIN7A PGLS CAST OTULIN RPP40 YTHDF3 HPS3 RABEP2 ADI1 CMBL CSTA PTPN1 PLCD1 GGA1 PRKAA1 DNAJB11 DRG2 CNOT3 SMIM9 MX1 GIPC1 LYPLA1 PKN1 ANKZF1 DTYMK SAR1A TKT ZBTB37 TUBAL3 TUBA4A AKR1E2 GPI HEXIM1 PIP4K2C GNPDA2 IDI2 LGALS7 CRPPA TXN GINS1 CAP1 DGKA REPS1 PYGL SNX6 AKAP13 EEF1B2 ARHGAP1 SHQ1 PPP4R3A

Column: 41598_2020_79804_MOESM4_ESM.xlsx-filtered_dataset-Unnamed_0
Caption: Supplementary Data R2
Genes (103): BHLHE22 ZKSCAN5 EXOSC9 THOC1 PRMT8 H2AZ2 STAT3 ZBTB14 PTBP2 RRP36 H3-4 RBMXL1 ZC3H11A SCAF11 RBM25 PABPC5 H3-7 BAZ2B RELA MTOR CHD4 TAF1A RUVBL2 MSH5 SND1 LONP1 SSRP1 DDX19A PABPC1L RPUSD3 USP10 DDX19B CHD5 MTA2 TPR H2BC1 ATR H3C1 USP39 PIWIL2 UPF2 PCBP4 HIF1AN PARN PSIP1 GEMIN4 PUF60 SIRT7 YTHDF3 MCM4 CSTF1 SMC1A CAST POLB FUS SIN3B HNRNPUL2 H3-5 UTP3 DDB2 CRKL SMARCA2 TERT ZBTB37 FANCG RNASEH2A TSR1 NCOA7 LRRC47 GAR1 TLX2 YAP1 VSIG8 BRDT PTBP3 CARHSP1 H2AZ1 REPIN1 TBL1Y HSF1 EYA3 UTP25 STAT6 ESRP2 ACIN1 CHAF1B PKN1 CDC5L PRMT6 PRPF39 ZNF419 HEXIM1 SUPT16H GTF2F2 PUM3 LSM5 SARNP PABPC4 SUPT5H HUWE1 YTHDF2 TBL1X DDX46

Column: 41598_2020_79804_MOESM1_ESM.docx-3-Gene
Caption: Supplementary information 1
Genes (11): FOXJ2 PAX6 MAFF GATA2 GATA3 GFI1 SP1 HNF1A JUN MYB FOS

Column: 41598_2020_79804_MOESM1_ESM.docx-7-Targeted_candidate_gene
Caption: Supplementary information 1
Genes (9): HNF1A GFI1 ESRP1 PAX6 SCNN1B FOS MAFF GATA2 ESRP2

Column: 41598_2020_79804_MOESM5_ESM.xlsx-sample_NFkappaB-P65-Name
Caption: Supplementary Data R3
Genes (11): STAT6 NCOA7 EYA3 RELA YAP1 STAT3 CARHSP1 PSIP1 PKN1 USP39 CHAF1B

Column: 41598_2020_79804_MOESM5_ESM.xlsx-samples_rs152730-Name
Caption: Supplementary Data R3
Genes (16): THOC1 RRP36 TSR1 PCBP4 GTF2F2 UTP25 TBL1Y TBL1X PTBP3 PRMT6 REPIN1 TLX2 CHD5 HNRNPUL2 UTP3 BAZ2B

Column: 41598_2020_79804_MOESM5_ESM.xlsx-samples_rs152731-Name
Caption: Supplementary Data R3
Genes (5): RBMXL1 ESRP2 RNASEH2A VSIG8 GAR1

Column: 41598_2020_79804_MOESM5_ESM.xlsx-samples_rs152744-Name
Caption: Supplementary Data R3
Genes (8): DDB2 PARN DDX19B PRPF39 ACIN1 PUF60 SUPT5H EXOSC9
